Paper: PMC6298727 (part 2 of 2)
Gene lists read by software from the paper's tables and supplementary files (Rummagene). Names were converted to human gene symbols, whatever the organism studied; row order is not kept.

Column: pone.0208755.s004.xlsx-Sheet1-gene_name
Genes (1923): ABCB10, ABCB4, ABCD3, ABCE1, ABHD10, ABHD13, ABHD18, ABHD3, ABRACL, ABRAXAS1, ABT1, ACAA1, ACADM, ACBD3, ACBD5, ACP1, ACSL4, ACTL6A, ACTR10, ACTR1B, ACTR3, ACTR3B, ACTR6, ACYP2, ADAM17, ADD3, ADH5, ADO, ADPGK, ADPRM, ADSL, AEN, AGGF1, AGL, AGPAT5, AGPS, AIDA, AIMP1, AK2, AKAP10, AKAP11, AKAP17A, AKAP7, AKAP8, ALG11, ALG13, ALG5, ALG6, ALKBH2, AMN1, AMZ2, ANAPC10, ANAPC13, ANAPC16, ANGEL2, ANKIB1, ANKLE2, ANKMY2, ANKRD10, ANKRD12, ANKRD13C, ANKRD26, ANKRD37, ANKRD46, ANKRD49, ANKRD54, ANP32E, ANXA1, ANXA2R, AP1AR, AP1S1, AP1S2, AP3S1, AP5M1, APBB3, APH1A, APIP, APTX, ARAP2, ARGLU1, ARHGAP12, ARHGAP5, ARID4A, ARID4B, ARK2N, ARL1, ARL13B, ARL14EP, ARL4A, ARL4D, ARL5A, ARL5B, ARL6IP1, ARL6IP5, ARL6IP6, ARLN, ARMC1, ARMC10, ARMCX3, ARMCX5, ARMCX6, ARPC2, ARPC3, ARPC5L, ARV1, ASF1A, ASNSD1, ATAD1, ATAD2, ATAD2B, ATF1, ATF2, ATF4, ATG12, ATG3, ATG4A, ATG4C, ATG5, ATL2, ATP11C, ATP13A3, ATP2C1, ATP5F1C, ATP5IF1, ATP5MC3, ATP5PB, ATP6V1C1, ATP6V1D, ATP6V1E1, ATP6V1G1, ATP8A1, ATPAF1, ATR, ATRAID, ATRX, AUP1, AZI2, B3GNT2, B4GALT4, BAG2, BATF, BAZ1A, BBS10, BBS7, BBX, BCAP29, BCAS2, BCCIP, BCDIN3D, BCL7B, BDP1, BET1, BEX2, BEX4, BFAR, BIRC2, BIRC3, BKGD, BLOC1S2, BLOC1S4, BLOC1S5, BLOC1S6, BLZF1, BNIP1, BNIP3, BOD1, BORA, BORCS7, BPNT1, BPNT2, BRCC3, BRD9, BRIX1, BRMS1L, BST1, BTBD1, BTBD10, BTBD6, BTF3L4, BTG3, BTK, BTLA, BTN2A1, BUB3, BZW1, C11orf58, C12orf76, C15orf61, C18orf21, C18orf32, C19orf12, C1D, C1GALT1C1, C1QBP, C1orf174, C1orf50, C1orf52, C1orf54, C21orf91, C22orf39, C2CD5, C2orf15, C2orf69, C3orf18, C3orf38, C4orf33, C5orf15, C5orf24, C6orf120, C6orf62, C8orf76, C9orf40, C9orf72, C9orf85, CAAP1, CACYBP, CALM2, CALML4, CAMK2D, CAMLG, CAND1, CAPN7, CAPRIN2, CAPZA1, CAPZA2, CARNMT1, CASD1, CASP3, CASP8AP2, CBFB, CBR4, CBX3, CCDC107, CCDC117, CCDC126, CCDC25, CCDC32, CCDC43, CCDC50, CCDC51, CCDC59, CCDC66, CCDC77, CCDC82, CCDC88A, CCDC91, CCNC, CCNH, CCNL2, CCNQ, CCNT2, CCR2, CCT2, CCT3, CCT5, CCT6A, CCZ1, CCZ1B, CD164, CD28, CD47, CD48, CD58, CD69, CDADC1, CDC16, CDC27, CDC37, CDC37L1, CDC40, CDC5L, CDC73, CDCA4, CDK17, CDK20, CDK7, CDKN2AIP, CEBPG, CEBPZ, CENPC, CEP120, CEP162, CEP20, CEP290, CEP295, CEP57, CEP70, CEP85L, CEPT1, CERKL, CETN3, CFAP298, CGGBP1, CGRRF1, CHCHD1, CHCHD4, CHCHD7, CHD1, CHM, CHML, CHMP1B, CHMP3, CHMP5, CHORDC1, CHRNB1, CHTOP, CHUK, CHURC1, CIAO1, CIAO2A, CIAO2B, CIBAR1, CISD2, CKS1B, CLDND1, CLEC2D, CLEC4D, CLIC4, CLK1, CLK4, CLN5, CLNS1A, CLOCK, CMAS, CMC1, CMC2, CMC4, CMPK1, CMTR2, CNBP, CNIH1, CNIH4, CNOT7, CNOT8, CNPY2, COA1, COA3, COA4, COA5, COA7, COA8, COG3, COG5, COG6, COIL, COMMD10, COMMD2, COMMD3, COMMD5, COMMD8, COPB1, COPS2, COPS3, COPS4, COPS5, COPS8, COQ10B, COQ2, COQ5, COQ9, COX16, COX20, COX7A2L, COX7B, COXFA4, CRB3, CRBN, CREBL2, CREBZF, CREG1, CREM, CRIPT, CRK, CRLS1, CSE1L, CSNK1G3, CSTF3, CTDSPL2, CTSO, CTSS, CTU2, CUL2, CUL3, CUL5, CUTC, CWC15, CWC22, CWC27, CWF19L2, CYB561D2, CYB5R4, CYCS, CYLD, CYP20A1, CYP2U1, CYRIB, CYSLTR1, CZIB, DAPP1, DARS1, DAZAP1, DBI, DCAF13, DCAF4, DCK, DCP2, DCPH1, DCTN3, DCTN6, DCUN1D1, DCUN1D4, DCUN1D5, DDA1, DDIT3, DDRGK1, DDX1, DDX18, DDX21, DDX28, DDX39A, DDX39B, DDX5, DDX50, DDX55, DDX59, DECR1, DEK, DEMA1, DENND10, DENND4A, DENR, DERL2, DESI1, DESI2, DGKE, DHFR2, DHODH, DHX15, DHX29, DHX9, DIMT1, DIPK1A, DIS3, DLD, DMAC2L, DMTF1, DMXL2, DNAAF2, DNAJA1, DNAJA2, DNAJB11, DNAJB14, DNAJB4, DNAJB9, DNAJC10, DNAJC15, DNAJC19, DNAJC2, DNAJC24, DNAJC8, DNAJC9, DND1, DNM1L, DNTTIP2, DOCK11, DPH2, DPH3, DPH5, DPH7, DPM1, DPY30, DRAM1, DRAM2, DTD2, DTWD1, DUSP11, DUSP12, DUT, DVL1, DYNC1I2, DYNC2LI1, DYNLT3, E2F5, E2F6, EBAG9, EBNA1BP2, ECHDC1, ECT2, EDEM3, EDRF1, EEA1, EED, EEF1E1, EFR3A, EID1, EID2, EID3, EIF1AX, EIF2A, EIF2B3, EIF2S1, EIF2S2, EIF3M, EIF4A2, EIF4E, EIF4E2, EIF5, EIF5A, EIF5B, ELK4, ELMOD2, ELOC, ELP6, EMC2, EMC4, EMC6, EMC8, EMC9, EMG1, EML5, ENOPH1, ENSA, ENTR1, ENY2, EOLA1, EOLA2, ERBIN, ERCC8, ERGIC2, ERI2, ERLEC1, ERLIN2, ERMARD, ERO1B, ESCO1, ESF1, ETAA1, ETFA, ETFRF1, ETNK1, EVI2A, EXOC1, EXOC6, EXOSC1, EXOSC6, EXOSC8, FABP5, FAHD1, FAM111A, FAM114A2, FAM120C, FAM133B, FAM135A, FAM149B1, FAM156A, FAM156B, FAM199X, FAM204A, FAM216A, FAM220A, FAM32A, FAM3C, FAM76B, FAM89A, FAM91A1, FANCF, FANCL, FAR1, FARS2, FAS, FASTKD1, FASTKD2, FASTKD4, FBXL14, FBXL3, FBXO30, FBXO33, FBXO4, FBXO45, FBXO5, FBXO8, FCF1, FDX1, FEM1B, FERRY3, FGFR1OP2, FKBP3, FLACC1, FMR1, FNDC3A, FNTA, FOXN2, FPGT, FRA10AC1, FRG1, FSAF1, FUBP1, FUNDC1, FXR1, FYTTD1, GABPA, GABPB1, GADD45B, GALK2, GALNT1, GALNT11, GALNT3, GATC, GATD3, GEMIN2, GEMIN6, GET1, GET4, GFM2, GGCT, GGCX, GGPS1, GHITM, GIMAP1, GIMAP2, GIMAP7, GIN1, GKAP1, GLCE, GLO1, GLRX, GLRX2, GLRX3, GLS, GMFB, GMNN, GNAI3, GNL2, GNL3, GNPAT, GNPDA2, GNPTG, GOLGA4, GOLGA8B, GOLT1B, GON7, GOPC, GOSR2, GPALPP1, GPAM, GPATCH11, GPATCH2, GPATCH2L, GPATCH4, GPBP1, GPHRB, GPN1, GPN3, GPR18, GPR180, GPR65, GRPEL2, GSAP, GSKIP, GTF2B, GTF2E1, GTF2E2, GTF2F2, GTF2H5, GTF3A, GTF3C3, GTPBP10, GTPBP4, GTPBP8, GXYLT1, H4C14, H4C15, HACD3, HACD4, HACL1, HAPLN3, HAUS3, HAX1, HBP1, HBS1L, HCFC2, HDAC2, HDHD2, HDHD5, HDIP1, HELQ, HERC3, HERC4, HEXD, HHEX, HIBADH, HIGD1A, HIKESHI, HINT1, HINT3, HLTF, HMBOX1, HMGB1, HMGB2, HMGCS1, HMGN1, HMGN3, HNMT, HNRNPA2B1, HNRNPC, HNRNPDL, HNRNPH2, HOOK1, HOXB2, HS2ST1, HSBP1, HSP90AA1, HSP90B1, HSPA13, HSPA14, HSPA4, HSPA8, HSPD1, HSPE1, HSPH1, HTATIP2, HTATSF1, HUS1, HYCC1, IAH1, IBTK, ICE2, ICOS, IDH1, IDH3A, IDI1, IER3IP1, IFNGR1, IFT20, IFT25, IFT46, IFT57, IGFBP7, IGIP, IL15, IL6ST, ILKAP, IMP3, IMPA1, ING4, ING5, INIP, INPP4B, INPP5E, INSIG1, INTS12, INTS13, INTS6L, INTS8, IPO11, IQCB1, IQGAP2, IRAG2, IRF8, ISCA1, ISCA2, ISY1, ITGAE, ITGB1, ITGB3BP, ITPRID2, ITSN2, JKAMP, JMJD1C, JRKL, JTB, KAT2A, KAT2B, KBTBD6, KBTBD8, KIAA1143, KIF20B, KIF5B, KIN, KLF9, KLHDC2, KLHL17, KLHL7, KLHL8, KLHL9, KLRF1, KPNA5, KRABD4, KRCC1, KRR1, KRT10, KTI12, KTN1, KXD1, L3HYPDH, LACTB2, LAMTOR3, LAMTOR5, LANCL1, LAPTM4A, LARP4, LARP7, LCORL, LDHA, LEMD2, LEMD3, LGALS8, LIG4, LIN52, LIPT1, LLPH, LMO4, LPAR6, LRATD2, LRIF1, LRRC40, LRRK2, LSM1, LSM3, LSM4, LSM5, LSM6, LSM7, LTAP1, LTN1, LTV1, LUC7L, LUC7L3, LYPLA1, LYPLAL1, LYRM2, LYRM4, LYSET, LYSMD3, M6PR, MAD2L1, MAD2L1BP, MAGEF1, MAGEH1, MAGT1, MAK16, MALT1, MAN2A1, MANEA, MAP3K7, MAP3K8, MAP4K3, MAP4K5, MAPK6, MAPKAPK5, MAT2A, MATR3, MAX, MBD2, MBIP, MBLAC2, MBNL1, MBTPS1, MCEE, MCRS1, MCTP1, MCUB, MDH1, ME2, MED10, MED21, MED28, MED30, MED31, MED4, MED7, MED8, MEMO1, METAP2, METTL14, METTL15, METTL18, METTL21A, METTL23, METTL25, METTL4, METTL5, METTL6, METTL9, MFF, MFN1, MFSD1, MFSD11, MGAT2, MGAT4A, MIB1, MICU2, MIER1, MIER3, MINDY3, MINPP1, MIOS, MIS12, MIS18A, MIS18BP1, MITD1, MIX23, MKKS, MKRN2, MLX, MMAA, MMADHC, MMUT, MNAT1, MOAP1, MOB1A, MOB1B, MOB4, MOCS2, MORC3, MORF4L2, MPC1, MPG, MPHOSPH10, MPLKIP, MRE11, MRFAP1, MRFAP1L1, MRGBP, MRM3, MRPL13, MRPL15, MRPL16, MRPL18, MRPL19, MRPL20, MRPL3, MRPL32, MRPL34, MRPL35, MRPL39, MRPL40, MRPL42, MRPL43, MRPL45, MRPL46, MRPL47, MRPL49, MRPL50, MRPL52, MRPL57, MRPS10, MRPS11, MRPS14, MRPS15, MRPS17, MRPS18B, MRPS21, MRPS22, MRPS23, MRPS25, MRPS26, MRPS31, MRPS35, MRPS5, MRPS7, MRRF, MRS2, MRTO4, MS4A1, MSANTD3, MSANTD4, MSH2, MSL3, MSMO1, MTCH1, MTERF1, MTERF3, MTERF4, MTF2, MTHFD2, MTHFD2L, MTIF3, MTM1, MTNAP1, MTRES1, MTREX, MTRF1L, MTX2, MUS81, MUTYH, MYDGF, MYNN, MZT1, N4BP2L1, N4BP2L2, NAA15, NAA20, NAA38, NAB1, NAE1, NAP1L1, NAP1L4, NAP1L5, NAPG, NARS2, NASP, NAT1, NAT9, NBN, NCBP1, NCBP2, NCK1, NDFIP1, NDUFA10, NDUFA5, NDUFAB1, NDUFAF4, NDUFAF6, NDUFAF7, NDUFB1, NDUFB4, NDUFB5, NDUFV2, NEDD1, NEK1, NEK8, NEMF, NFE2L3, NFKBID, NFU1, NFYB, NGDN, NGLY1, NGRN, NIF3L1, NIFK, NIPSNAP2, NIPSNAP3A, NKAP, NKAPD1, NKIRAS1, NLRC5, NMD3, NOC3L, NOL11, NOL12, NOL7, NOL8, NOP16, NOP58, NPM1, NR2C1, NRAS, NSL1, NSMCE2, NSMCE3, NSMCE4A, NSUN6, NUDCD1, NUDCD2, NUDT15, NUDT16, NUDT17, NUP35, NUP37, NUP42, NUP88, NUS1, NVL, NXT1, NXT2, OARD1, OBI1, OCIAD1, OFD1, OGFOD2, OLA1, OMA1, ORC3, ORC4, ORMDL1, OSTC, OTUD6B, OTULINL, OXCT1, OXNAD1, OXR1, OXSM, P3H1, P4HA1, PABIR2, PACC1, PAICS, PAIP1, PAIP2, PAK1IP1, PALB2, PALS1, PAPOLA, PARG, PAXBP1, PCF11, PCGF3, PCGF6, PCID2, PCMT1, PCNA, PCNP, PDCD10, PDCD2, PDCD5, PDCD6, PDCL, PDE6D, PDHB, PDHX, PDIK1L, PDP1, PDRG1, PEX1, PEX13, PEX2, PFDN1, PFDN2, PFDN6, PGBD2, PGBD4, PGK1, PGM2, PHB1, PHB2, PHF14, PHF20L1, PHF5A, PHF6, PHIP, PHTF2, PIBF1, PIGA, PIGF, PIGH, PIGK, PIGY, PIK3C3, PIN4, PKD2, PKN2, PLAG1, PLEKHF2, PLGRKT, PLPP1, PLPP5, PLRG1, PM20D2, PMAIP1, PMEPA1, PMPCB, PNISR, PNP, PNPLA8, PNRC2, POGLUT1, POLI, POLK, POLR1F, POLR2H, POLR2K, POLR2M, POLR3GL, POP5, PPA2, PPAN, PPAT, PPCS, PPHLN1, PPIE, PPIG, PPIL1, PPIL3, PPIL4, PPP1CC, PPP1R2, PPP1R21, PPP1R35, PPP1R8, PPP2CA, PPP4R2, PPP4R3A, PPP4R3B, PPWD1, PRDM15, PRDX3, PREB, PRELID3B, PRIM1, PRIMPOL, PRKAB2, PRKACB, PRKAG2, PRKCI, PRKRA, PRKRIP1, PRMT2, PRMT3, PRMT6, PRMT9, PRP4K, PRPF18, PRPF38B, PRPF39, PRPF40A, PRPS2, PSIP1, PSMA1, PSMA3, PSMA7, PSMB7, PSMC2, PSMC3IP, PSMC6, PSMD10, PSMD13, PSMD14, PSMD6, PSMD9, PSME4, PSMG3, PSMG4, PSPC1, PTAR1, PTBP2, PTCD3, PTER, PTGER2, PTGES3, PTMA, PTPMT1, PTPN2, PTPRC, PTS, PUS10, PUS7L, PWP1, PYM1, PYROXD1, QRSL1, QSOX2, RAB11A, RAB12, RAB18, RAB1A, RAB28, RAB3GAP2, RAB4A, RAB8B, RABEP1, RABGGTB, RABL3, RAD1, RAD50, RALA, RAMAC, RAN, RANBP1, RANBP6, RAP1A, RAP1B, RAP2C, RARS1, RARS2, RASA1, RASA2, RB1, RB1CC1, RBAK, RBBP6, RBIS, RBM26, RBM3, RBM34, RBM39, RBM41, RBM7, RBM8A, RBMX, RBMX2, RC3H2, RCAN1, RCBTB2, RCN2, RDH14, RECQL, REEP3, REEP5, RELCH, REPIN1, RESF1, RETREG1, REXO4, RFX5, RGS10, RGS18, RHOH, RHOT1, RIDA, RIF1, RIMKLB, RIOK2, RIOX2, RLIG1, RMP64, RNASEH2B, RNF113A, RNF114, RNF138, RNF139, RNF146, RNF170, RNF220, RNF7, RNFT1, RO60, ROCK2, RP9, RPA2, RPA3, RPAIN, RPAP3, RPE, RPF1, RPF2, RPL15, RPL22, RPP30, RPS24, RPUSD4, RRAGA, RRAGB, RRAS2, RSL24D1, RSRP1, RTCA, RTRAF, RUSF1, RWDD1, RWDD3, RWDD4, RYK, SACM1L, SACS, SAMSN1, SAP30L, SAR1B, SARAF, SASS6, SAXO6, SAYSD1, SBDS, SC5D, SCAPER, SCFD1, SCLT1, SCML1, SCO1, SCOC, SCP2, SCRN3, SCYL3, SDCCAG8, SDHAF3, SDHAF4, SDHB, SDHD, SEC11A, SEC22A, SEC22B, SEC61B, SEC62, SEH1L, SELENOK, SENP1, SENP6, SENP7, SEPHS2, SEPSECS, SERBP1, SERINC1, SETD3, SETD6, SETDB2, SETMAR, SF3B1, SF3B6, SFR1, SFT2D1, SFT2D3, SGMS1, SH2D1A, SHLD2, SHPRH, SIAE, SIKE1, SINHCAF, SKIC3, SKIC8, SKIL, SKP1, SLC18B1, SLC19A2, SLC25A12, SLC25A17, SLC25A26, SLC25A28, SLC25A32, SLC25A33, SLC25A36, SLC25A46, SLC30A6, SLC30A7, SLC30A9, SLC35A1, SLC35B2, SLC35B3, SLC38A2, SLC38A9, SLC39A10, SLC39A8, SLC50A1, SLC66A3, SLF1, SLFN5, SLIRP, SLK, SLMAP, SLTM, SLU7, SMARCA5, SMARCAD1, SMC2, SMC3, SMC5, SMC6, SMIM11, SMIM12, SMIM14, SMIM19, SMIM20, SMIM7, SMIM8, SMS, SMU1, SMUG1, SMYD2, SNAPC1, SNRNP27, SNRNP48, SNRPB2, SNRPE, SNRPG, SNUPN, SNX10, SNX13, SNX14, SNX16, SNX2, SNX25, SNX3, SNX4, SNX6, SOCS2, SOCS4, SOCS5, SPAG7, SPAST, SPIN3, SPOP, SPRN, SPRTN, SPRYD4, SPSB1, SPTSSA, SREK1, SREK1IP1, SRFBP1, SRP14, SRP19, SRP72, SRP9, SRSF10, SRSF11, SRSF2, SRSF3, SRSF6, SRSF7, SRSF9, SS18L2, SSB, SSBP1, ST3GAL6, STAG1, STAG2, STAM2, STAMBPL1, STAP1, STARD3NL, STK17B, STK25, STOML2, STRN3, STT3B, STX18, STX7, STXBP3, STYX, SUB1, SUCLA2, SUCLG1, SUCO, SUMO1, SUMO3, SUPT16H, SUPT3H, SUPT4H1, SUZ12, SWT1, TADA1, TAF11, TAF12, TAF13, TAF1C, TAF1D, TAF5, TAF9, TANK, TAPT1, TARBP1, TARBP2, TARS1, TAS2R14, TASL, TASOR, TASP1, TATDN1, TATDN3, TAX1BP1, TBC1D15, TBC1D23, TBC1D4, TBCA, TBCB, TBCC, TBCE, TBK1, TBPL1, TCAIM, TCEAL1, TCEAL8, TCEANC, TCF4, TCFL5, TDG, TEFM, TENT4B, TERF1, TES, TEX30, TFAM, TFB2M, TFRC, TGDS, THAP1, THAP11, THAP12, THAP2, THAP3, THAP9, THOC2, THOC7, TIA1, TIAL1, TIFA, TIGAR, TIGD1, TIMCC, TIMM10B, TIMM17A, TIMM21, TIMM23, TIMM23B, TIMM44, TIMM8A, TIMM8B, TIMMDC1, TIPRL, TLR10, TM2D1, TM2D3, TMA7, TMBIM4, TMCO1, TMED2, TMED5, TMED9, TMEM106B, TMEM126B, TMEM128, TMEM143, TMEM14A, TMEM14B, TMEM14C, TMEM156, TMEM161B, TMEM165, TMEM167A, TMEM168, TMEM18, TMEM183A, TMEM203, TMEM216, TMEM242, TMEM243, TMEM260, TMEM263, TMEM267, TMEM38B, TMEM39A, TMEM42, TMEM50A, TMEM65, TMEM68, TMEM70, TMEM9B, TMF1, TMPO, TMTC3, TMX1, TMX3, TNFAIP8, TNFRSF10D, TNFSF8, TNIP2, TOGARAM1, TOMM5, TOMM70, TOP2B, TOR1A, TP53RK, TPK1, TPRKB, TRA2B, TRAF3IP3, TRAF4, TRAM1, TRAPPC13, TRAPPC4, TRAPPC6B, TRAT1, TRIAP1, TRIB2, TRIM13, TRIM23, TRIM59, TRIP4, TRMT10A, TRMT10C, TRMT11, TRMT112, TRMT13, TRMT1L, TRMT6, TRNT1, TRUB1, TSEN15, TSLIG1, TSLIG2, TSNAX, TSPAN17, TSPAN3, TSPYL5, TTC13, TTC14, TTC32, TTC33, TTC39B, TTF1, TUBD1, TUBE1, TVP23B, TVP23C, TWF1, TXNDC11, TXNDC12, TXNDC15, TXNDC9, TXNL4A, TXNL4B, TYW3, TYW5, UBA2, UBA3, UBAC1, UBAC2, UBE2A, UBE2E1, UBE2N, UBE2Q2, UBE2T, UBE2V2, UBE2W, UBE3A, UBLCP1, UBP1, UBR5, UBXN4, UBXN8, UCHL5, UCK1, UFL1, UFM1, UGCG, UGDH, UGP2, UHMK1, UHRF2, UMPS, UNC50, UNC5CL, UPF2, UPF3A, UPF3B, UQCC4, UQCRB, UQCRC2, UQCRFS1, URI1, USO1, USP1, USP15, USP16, USP33, USP35, USP37, USP44, USP47, USP6NL, USP8, USPL1, UTP14C, UTP18, UTP6, VAMP4, VAMP7, VBP1, VCPIP1, VDAC3, VEZT, VMA22, VPS13A, VPS13C, VPS16, VPS25, VPS29, VPS36, VPS50, VPS54, VRK1, VTA1, WAPL, WASHC4, WASL, WBP4, WDR19, WDR36, WDR4, WDR43, WDR48, WDR53, WDR5B, WDR75, WDR89, WRNIP1, WSB1, WWP1, XPA, XPO1, XPOT, XRCC4, XRCC5, XTBD1, YAE1, YEATS4, YIPF4, YIPF6, YKT6, YME1L1, YPEL5, YRDC, ZBED11, ZBED5, ZBED8L, ZBTB1, ZBTB10, ZBTB11, ZBTB26, ZBTB33, ZBTB35, ZBTB41, ZBTB6, ZC2HC1A, ZC3H11A, ZC3H15, ZC3H6, ZCCHC10, ZCCHC17, ZCCHC3, ZCCHC7, ZCCHC8, ZCCHC9, ZCRB1, ZDHHC13, ZDHHC21, ZDHHC23, ZDHHC6, ZFAND1, ZFAND6, ZFC3H1, ZFP14, ZFP62, ZFR, ZFYVE19, ZHX1, ZMAT1, ZMAT2, ZMPSTE24, ZMYM1, ZMYM6, ZMYND19, ZNF107, ZNF12, ZNF136, ZNF138, ZNF14, ZNF175, ZNF180, ZNF181, ZNF184, ZNF195, ZNF197, ZNF22, ZNF224, ZNF226, ZNF23, ZNF230, ZNF24, ZNF256, ZNF26, ZNF267, ZNF268, ZNF276, ZNF277, ZNF280D, ZNF302, ZNF32, ZNF322, ZNF350, ZNF354B, ZNF354C, ZNF367, ZNF383, ZNF430, ZNF432, ZNF441, ZNF443, ZNF484, ZNF485, ZNF511, ZNF513, ZNF518A, ZNF519, ZNF525, ZNF527, ZNF558, ZNF559, ZNF576, ZNF585A, ZNF596, ZNF614, ZNF615, ZNF622, ZNF624, ZNF627, ZNF638, ZNF639, ZNF644, ZNF654, ZNF675, ZNF680, ZNF701, ZNF706, ZNF708, ZNF738, ZNF75A, ZNF75D, ZNF761, ZNF765, ZNF766, ZNF780A, ZNF783, ZNF799, ZNF83, ZNF830, ZNF84, ZNF845, ZNF85, ZNF92, ZNG1A, ZNG1B, ZNG1E, ZNG1F, ZNHIT3, ZNRF2, ZRANB2, ZSCAN12, ZSCAN16, ZSWIM7, ZUP1, ZZZ3

Column: pone.0208755.s003.xlsx-Sheet1-Gene_Symbol
Caption: the formula, 2(GAPDH Ct–TARGET Ct) [28]. The list of genes analyzed are shown in **S3 Table**  List of genes plated on the TLDA plate.(XLSX)  Click here for additional data file
Genes (44): CXCL8, GAPDH, IFNA1, IFNA16, IFNA17, IFNA2, IFNA6, IFNA7, IFNA8, IFNB1, IFNG, IFNL1, IFNL2, IL10, IL12A, IL12B, IL13, IL15, IL16, IL17A, IL18, IL19, IL1A, IL1B, IL2, IL20, IL21, IL22, IL24, IL25, IL26, IL27, IL3, IL31, IL32, IL33, IL34, IL4, IL5, IL6, IL9, LTA, TNF, TXLNA

Column: pone.0208755.s003.xlsx-Sheet1-Gene_Symbol_1
Caption: the formula, 2(GAPDH Ct–TARGET Ct) [28]. The list of genes analyzed are shown in **S3 Table**  List of genes plated on the TLDA plate.(XLSX)  Click here for additional data file
Genes (44): ABR, ACTB, ACTR1A, ADAMTSL4, ANAPC1, APOBEC3F, ASL, B2M, BRCA1, CD55, CDH1, CDKN1B, CHEK2, CSF3R, CTSS, EPHX2, EXT2, FOS, FOSL1, FOXN3, GAPDH, GATA3, GNB5, GSTM4, HLA-DRA, HRAS, IFI27, IL11RA, JUN, KRAS, NRAS, OAS1, ORC1, P3H4, PGK1, PMAIP1, POU6F1, RANGAP1, SPIB, TAF11, TBP, TGFBR2, TP53, TXK
